Source: Rummagene, which extracts columns of genes from supplementary tables. Genes are given as human symbols even where the study used another organism, and not in the table's order.

Genes (11): ABCG2, COMT, CYP1A2, CYP2B6, CYP2C19, CYP2C8, CYP2C9, CYP2D6, CYP2E1, CYP3A4, CYP3A5
Column: nutrients-11-01637.nxml--Enzyme_Transporters
Caption: microbiota, age, etc. and these often present a marked sexual dimorphism (Table 1 and **Table 2**)  Activity of some phenols and herbs on drug metabolic enzymes and transportersCYP 1A1CYP1A2CYP1ACYP1A4CYP2B6CYP2E1CYP2CCYP2C8CYP2C9CYP2C19CYP2D2CYP2D6CYP3A4intestinal CYP3A4liver CYP3A4 intestinal CYP3A4CYP3ACYP3A5BCRPOatp1A2P-glycoprotein/MDR1UDPSULTCOMT

Paper: PMC6682902
